Paper: PMC12594574
Source: Rummagene, which extracts columns of genes from supplementary tables. Genes are given as human symbols even where the study used another organism, and not in the table's order.

Column: ijbsv21p6081.nxml-Table_1-Protein
Genes (33): BTRC, DTX3, FBXL5, FBXO11, FBXO28, FBXO3, FBXO31, FBXO45, HECTD1, HERC3, MARCHF2, MDM2, MIB1, NEDD4L, RBX1, RNF111, RNF43, RNF8, SPOP, SPSB3, STUB1, TRAF6, TRIM15, TRIM21, TRIM26, TRIM28, TRIM46, TRIM50, TRIM59, TRIM67, TTC3, VHL, WWP2

Column: ijbsv21p6081.nxml-Table_2-Protein
Genes (42): ADAM9, BRCC3, EIF3H, JOSD1, OTUB1, OTUB2, OTUD4, OTUD6B, PSMD14, USP1, USP10, USP11, USP13, USP15, USP17L2, USP18, USP19, USP2, USP20, USP21, USP22, USP25, USP26, USP27X, USP28, USP29, USP3, USP30, USP34, USP35, USP36, USP37, USP39, USP4, USP42, USP43, USP47, USP5, USP51, USP7, USP8, USP9X

Column: ijbsv21p6081.nxml-Table_3-E3_DUBs
Genes (46): BRCC3, EIF3H, FBXO3, HERC3, JOSD1, MDM2, OTUB1, OTUB2, OTUD4, PSMD14, RBX1, RNF111, RNF8, TNFAIP3, TRIM15, TRIM28, USP1, USP10, USP11, USP13, USP15, USP17L2, USP18, USP19, USP2, USP20, USP21, USP22, USP25, USP26, USP27X, USP28, USP29, USP3, USP30, USP35, USP37, USP39, USP4, USP43, USP47, USP5, USP51, USP7, USP8, USP9X

Column: ijbsv21p6081.nxml-Table_4-Drugs
Genes (17): FBXW7, PRKN, PSMD14, SIAH1, TRAF6, USP1, USP14, USP22, USP27X, USP29, USP30, USP32, USP37, USP45, USP51, USP7, USP9X
